Gene lists read by software from the paper's tables and supplementary files (Rummagene). Names were converted to human gene symbols, whatever the organism studied; row order is not kept.

Genes (203): ACBD4, ACTL6B, ADAMTS2, ADGRG1, ADGRG6, ALDH8A1, ANKDD1A, APC2, APLN, AQP2, ARL10, ARL11, ASCL5, ATN1, B4GALT2, BCHE, BHLHA15, BHLHE23, BHLHE40, C1orf116, C5orf58, CABP7, CACNA1B, CACNA1E, CACNA1F, CACTIN, CARMIL1, CASP8, CASQ1, CCL28, CD163L1, CD34, CD4, CDC6, CDH22, CFAP107, CHST13, CLEC4M, CMIP, COL6A3, CREB3L1, CRHR2, CRNN, CRYBG2, CSGALNACT1, CTBP1, CTRB2, CXCL3, CYB561D1, CYP3A5, CYP4F2, DBT, DOCK3, DYNLT2, EBF4, EFR3B, EIF2AK1, ELP5, EPB41L4B, ERN2, ERVV-2, FBXL19, FGFR2, FKBP4, FOXC1, FOXE1, FRMD4A, FXYD7, GFRA4, GGA1, GH2, GLIS2, GNPNAT1, GOLM1, GPR132, H4C13, H4C2, H4C3, HAGH, HIF3A, HOXD9, HRK, IL17RE, IL31RA, IRX3, IRX4, ITGA11, JPH3, KCNA2, KLHL20, KRT3, KRT85, KRTAP2-4, LCE1C, LFNG, LRP3, LUZP1, LYPD3, MAGEL2, MAMSTR, MLPH, MLXIPL, MMP17, MRPL30, MSX1, MT-ND4, MTA1, MYCN, MYOD1, NAT8, NAV1, NEK3, NEUROG1, NKD2, NKX6-3, NLN, NRK, NRSN2, NUB1, ODF2L, OLFML2B, OR7G3, OXT, PAPSS2, PBX1, PCDHGA12, PCSK1N, PDLIM4, PEX6, PIP5K1C, PKD2, PPP1R9A, PRF1, PRR3, PRSS56, PSORS1C2, PTH2, PTPRC, RAB3B, RABL3, RERG, RHBDL1, RIC3, RIPOR1, RSPO3, SARNP, SCUBE1, SHISA7, SIGLEC6, SIMC1, SIX2, SLC34A2, SLC38A7, SLC5A1, SLFN5, SORBS1, SOX10, SOX8, SP5, SPATA31E1, SPDYE3, SPSB4, SSX3, STRN, SYNGR4, SYNPO, TBKBP1, THAP5, THAP6, TLR10, TMEM114, TMEM238L, TMEM63B, TMOD1, TNK2, TRABD, TRIM35, TTC32, UBQLN4, UCN2, UGCG, USP49, VAMP2, VSIG4, VWA5B2, WDTC1, WFDC10B, WFDC5, YIF1B, YTHDC2, ZBTB46, ZFP69B, ZMIZ2, ZNF22, ZNF257, ZNF442, ZNF445, ZNF486, ZNF514, ZNF618, ZNF668, ZNF669, ZNF843
Column: srep18776-s2.xls-Table_S2-Unnamed_1
Caption: Supplementary Dataset 1

Genes (280): ABAT, ABCC8, ABCC9, ACHE, ACTN2, ADCY1, ADCY2, ADCY3, ADCY4, ADCY5, ADCY6, ADCY7, ADCY8, ADCY9, AKAP5, AKAP9, ALDH2, ALDH5A1, AP2A1, AP2A2, AP2B1, AP2M1, AP2S1, ARHGEF9, BCHE, BRAF, CACNA1A, CACNA1B, CACNA1E, CACNA2D1, CACNA2D2, CACNA2D3, CACNB1, CACNB2, CACNB3, CACNB4, CACNG2, CACNG3, CACNG4, CACNG8, CALM1, CAMK2A, CAMK2B, CAMK2D, CAMK2G, CAMK4, CAMKK1, CHAT, CHRNA1, CHRNA2, CHRNA3, CHRNA4, CHRNA5, CHRNA6, CHRNA7, CHRNA9, CHRNB2, CHRNB3, CHRNB4, CHRND, CHRNE, CHRNG, COMT, CPLX1, CREB1, DLG1, DLG3, DLG4, DNAJC5, EPB41L1, GABBR1, GABBR2, GABRA1, GABRA2, GABRA3, GABRA4, GABRA5, GABRA6, GABRB1, GABRB2, GABRB3, GABRG2, GABRG3, GABRQ, GABRR1, GABRR2, GABRR3, GAD1, GAD2, GJA10, GJC1, GJD2, GLS, GLS2, GLUL, GNAI1, GNAI2, GNAI3, GNAL, GNAT3, GNB1, GNB2, GNB3, GNB4, GNB5, GNG10, GNG11, GNG12, GNG13, GNG2, GNG3, GNG4, GNG5, GNG7, GNG8, GNGT1, GNGT2, GRIA1, GRIA2, GRIA3, GRIA4, GRIK1, GRIK2, GRIK3, GRIK4, GRIK5, GRIN1, GRIN2A, GRIN2B, GRIN2C, GRIN2D, GRIP1, GRIP2, HCN1, HCN2, HCN3, HCN4, HRAS, HSPA8, KCNA1, KCNA10, KCNA2, KCNA3, KCNA4, KCNA5, KCNA6, KCNA7, KCNAB1, KCNAB2, KCNAB3, KCNB1, KCNB2, KCNC1, KCNC2, KCNC3, KCNC4, KCND1, KCND2, KCND3, KCNF1, KCNG1, KCNG2, KCNG3, KCNG4, KCNH1, KCNH2, KCNH3, KCNH4, KCNH5, KCNH6, KCNH7, KCNH8, KCNJ1, KCNJ10, KCNJ11, KCNJ12, KCNJ14, KCNJ15, KCNJ16, KCNJ2, KCNJ3, KCNJ4, KCNJ5, KCNJ6, KCNJ8, KCNJ9, KCNK1, KCNK10, KCNK13, KCNK16, KCNK17, KCNK18, KCNK2, KCNK3, KCNK4, KCNK6, KCNK7, KCNK9, KCNMA1, KCNMB1, KCNMB2, KCNMB3, KCNMB4, KCNN1, KCNN2, KCNN3, KCNN4, KCNQ1, KCNQ2, KCNQ3, KCNQ4, KCNQ5, KCNS1, KCNS2, KCNS3, KCNV1, KCNV2, MAOA, MAPK1, MDM2, MYO6, NCALD, NEFL, NSF, PANX1, PANX2, PDPK1, PICK1, PLCB1, PLCB2, PLCB3, PPFIA1, PPFIA2, PPFIA3, PPFIA4, PRKACA, PRKACB, PRKACG, PRKCA, PRKCB, PRKCG, RAB3A, RAF1, RASGRF1, RASGRF2, RIMS1, RPS6KA1, RPS6KA2, RPS6KA3, RPS6KA6, RRAS, SLC17A7, SLC18A2, SLC18A3, SLC1A1, SLC1A2, SLC1A3, SLC1A6, SLC1A7, SLC22A1, SLC22A2, SLC32A1, SLC38A1, SLC38A2, SLC5A7, SLC6A1, SLC6A11, SLC6A12, SLC6A13, SLC6A3, SNAP25, STX1A, STXBP1, SYN1, SYN2, SYN3, SYT1, TSPOAP1, UNC13B, VAMP2
Column: srep18776-s2.xls-Table_S4-Unnamed_2
Caption: Supplementary Dataset 1

Genes (19): ADGRG1, ALDH8A1, ARL11, CSGALNACT1, EIF2AK1, FKBP4, H4C2, LUZP1, MRPL30, NEK3, PKD2, RABL3, SCUBE1, THAP6, TTC32, UBQLN4, UGCG, VAMP2, ZNF445
Column: srep18776-s2.xls-Table_S5-Unnamed_1; srep18776.nxml--GeneSymbol; srep18776.nxml--Present_study
Caption: Supplementary Dataset 1

Genes (113): ABCB1, ACE, ACSL4, ADCY7, AGTR1, AKT1, ALDH1A1, ANXA2, APAF1, APOE, ARRB2, ATP6V1B2, BCR, CACNA1C, CAT, CC2D1A, CCL2, CD3E, CD63, CHRNA7, CLOCK, CNR1, COMT, CPLX2, CREB1, CRHR1, CRHR2, CTLA4, CTNNB1, CYP1A1, CYP1A2, CYP2D6, DBH, DCANP1, DIO2, DISC1, DNAJB1, DNMT3B, DRD2, DRD3, DRD4, DTNBP1, ESR1, ESR2, FKBP5, FMR1, GABRA1, GABRA3, GAD1, GAL, GDNF, GFAP, GHRL, GMIP, GNAL, GNAS, GNB3, GRIK3, GRIN1, GRIN2A, GSK3B, HSPA1A, HTR1B, HTR3A, HTT, IL10, IL1B, IL6, IVNS1ABP, M6PR, MAOA, MAOB, MTHFR, NOS1, NOS3, NPY, NR3C1, NRG1, NTRK2, NTRK3, P2RX4, P2RX7, PCLO, PDE1A, PDE4B, PDE9A, PDLIM5, PDSS1, PLA2G2A, PLA2G4A, PLXNA2, POMC, PRKACA, PTX3, QKI, S100A10, S100B, SAT1, SERPINE1, SLC1A4, SLC6A4, SMPD1, TACR1, TFCP2, TH, TNF, TOR1A, TPH1, TSNAX, TSPO, VEGFA, WFS1, XBP1
Column: srep18776-s2.xls-Table_S6-Unnamed_1
Caption: Supplementary Dataset 1

Genes (18): APOBEC3G, CALM1, COX18, CPEB4, DYSF, ERG28, GZMB, IL2RB, KLRD1, KLRK1, LRRC4, NCALD, NECTIN1, PTPN4, SNRPD3, SSH2, TGFBR3, TNFRSF10C
Column: srep18776.nxml--Jansen
Caption: in Supplementary Table S2. A list of the top 20 DEGs is shown in **Table 1**  Top 20 differentially expressed genes in depressed patients compared with controlsLUZP1UGCGUBQLN4ARL11MRPL30ALDH8A1FKBP4ZNF445SCUBE1PKD2CSGALNACT1NEK3CCDC41-AS1GPR56RABL3HIST1H4BEIF2AK1THAP6TTC32VAMP2

Genes (15): AFAP1, CEP295, COMMD1, DNAJC13, FLOT1, GLRX5, GRAMD1A, HDAC7, KRT1, KYNU, MS4A7, PIK3CD, PNN, SYT15, UBB
Column: srep18776.nxml--Guilloux

Genes (19): CCNI, CINP, COPG1, EHMT2, FAM120AOS, H6PD, MAFK, MICOS10, MX1, NOP2, OAS1, PIPOX, RABEPK, SEMA3C, SNRNP35, SRSF5, SYF2, TNFRSF10B, UBAP2L
Column: srep18776.nxml--Mostafavi

Genes (17): ACTBL2, ADIPOR1, API5, ARHGEF6, CASKIN1, CELF2, CTBP1, GSPT1, MAT2A, MINPP1, OPA3, OSBPL9, POTEE, POTEF, TBC1D5, XRN2, ZFAND3
Column: srep18776.nxml--Belzeaux

Genes (5): ADGRG5, ICA1, NCBP1, P2RY2, TPST1
Column: srep18776.nxml--Menke

Paper: PMC4700430
